Paper: PMC10402394
Gene lists read by software from the paper's tables and supplementary files (Rummagene). Names were converted to human gene symbols, whatever the organism studied; row order is not kept.

Column: v1.xml-Table_2-Annotated_Gene_s
Genes (27): ACBD4, ATP5MC2, CD6, DLGAP2, DYSF, ERICH1, GABRG1, HOOK2, KIFC3, KLB, LOXHD1, LY6G5C, MGMT, NAALAD2, OR10C1, PON1, POU2AF1, SHH, SHROOM3, SLC6A3, TNXB, TSHR, TTLL8, VSIG8, WFIKKN2, ZBTB22, ZFP57

Column: v1.xml-Table_4-Annotated_Gene_s
Genes (21): ACTRT2, ATP11A, B4GALNT4, CAT, COPS9, EXT1, FAM53A, FBXO27, GDF2, LOXL2, MACROD1, MCCC1, MUC6, NCR1, NUDT12, OR10C1, PON3, PRSS41, RAET1L, RNF39, RUFY1
